Paper: PMC5016932
Gene lists read by software from the paper's tables and supplementary files (Rummagene). Names were converted to human gene symbols, whatever the organism studied; row order is not kept.

Column: 12864_2016_3042_MOESM6_ESM.xlsx-KiesslingMK_Additional_File6_Ta-Additional_file_Table_S5_-_mRNA_expression_levels_for_kinases_of_the_top_20_list_for_HCC-827_cells
Genes (31): EGFR, LTK, WEE1, PRKCD, PRKAA1, CDK2, MUSK, TLK1, CSNK1D, CDK4, SRPK2, PDPK1, PHKG1, PAK4, TBK1, AURKA, DYRK2, CHEK1, CDK12, IKBKE, PIK3R3, TP53RK, RIPK2, CDK11A, RET, SCYL1, MERTK, CLK2, PKMYT1, CDK11B, NRBP1

Column: 12864_2016_3042_MOESM4_ESM.xlsx-KiesslingMK_Additional_File4_Ta-Additional_file_Table_S3_-_First_1000_most_depleted_genes_for_HCC-827_cell_lines
Genes (893): GTF2H2C_2, VPS28, FHL2, CSF3, PKMYT1, SPC24, ITGA3, DHCR7, GTF2E1, NOP10, PAM, POLD2, RPL35A, ZDHHC11, MIMS1, GAPDH, PPP1R12A, GNL2, NDUFB2, DDX53, BTBD8, KNL1, RPL24, CDC42, PAICS, PMPCA, ARMH1, CALHM2, ACTL6A, SRPRA, PIK3R3, NUDT8, H2AC25, RABGGTB, NDUFA6, SYVN1, RASA2, NDC80, CINP, GCSAM, RPS13, CYP3A5, GPT2, CAPZB, TBK1, WDR77, GINS4, RPH3AL, BIRC5, SLC37A1, H2AC6, NLGN4Y, COP1, JADE1, VPS13D, WDHD1, GPC1, SRSF1, SHISA4, HOXB1, NBPF15, PRIM1, EMC4, BICDL2, CDC45, APLP2, PCDHGC5, GINS1, SLAMF8, SMARCD1, PTGER1, DIS3L2, HAS3, YARS1, PSMC4, DNAAF10, BEX5, PCNA, TTC23L, NELFCD, RPL34, LCP1, RAD21, AURKA, PSMD3, GLYCTK, PAGE2B, PLA2G12B, NSMCE4A, NRBP1, DES, MRPS28, MYC, SNRNP35, POLR2K, LRRC59, PTCD3, UBE3A, SCD5, UBR4, KCTD12, CDIPT, LRRFIP2, HIGD1A, MVD, COA7, SLC51A, NUP155, TMEM126B, ADAMTS6, VEPH1, PHF1, MRPS17, TCFL5, GSC2, KRTAP10-6, TRMT6, NDUFA3, TP53RK, SLC35G6, C11orf91, ELP6, HNRNPK, SMNDC1, PHAX, H2AC8, UTP23, STEAP3, TMEM202, CDC23, NOP16, GCDH, NARS2, RPS26, ZNF653, RPL18, GNA15, TSEN54, ZNF845, RANBP10, ENAM, SF3B5, GAMT, SS18L2, MRPL17, ST13, RSRP1, RBMX2, GNL3, MRPL18, TMEM50A, LANCL2, THOC3, SF3B1, ABCE1, TRAPPC3, UTP11, PMF1-BGLAP, TMEM170B, DDI1, RAD51D, CMIP, KRT82, SP9, RLIM, ARMC2, CIAO2B, TIMM8B, YARS2, FDX2, TTI2, SF3A3, ARHGEF25, RPS11, TDG, CDC16, RPL14, NDUFB6, DLGAP5, PPP1R2, CYRIB, ATXN7L2, CWF19L2, TSPAN31, SETD7, EGFR, SGO1, CEP290, CUL4A, FARSA, ACTRT2, LRR1, RAG2, SLCO1B3, UBB, ZNF428, PRC1, SGCD, ATP6V0D1, C4orf36, ZNF549, RBM48, RRP9, ANKRD24, AAMDC, ZNF365, CDKN1A, FIS1, GNS, PMVK, EIF2A, DCAF13, THOC7, RDH5, MRPL45, RSL24D1, MCTS1, S1PR2, RPS19, TM4SF20, PCF11, UBE2J2, FGD3, XPO1, DARS2, VMA12, SBDS, POTEE, HYPK, SARS2, IFT57, SKA3, GCM1, H2AC19, KCNRG, TAF4, RPP14, CENPM, SF3B4, IFIT5, RPS15A, P4HA2, UBE2V1, BYSL, MNMIP1, TMEM70, TBCC, FAM216A, ORC1, MPP2, LYRM4, LGALS9C, TMA7, GGPS1, CSNK1D, COG3, FAM86B1, TADA1, TIPARP, ANKLE2, CHMP6, SNW1, POTEJ, HMGB1, AHSP, SAE1, PHACTR4, GAGE2A, KIF23, MYBL1, SEC61G, ANOS1, FIP1L1, PRELID1, PSMD8, OR11H2, ATP2A2, CENPL, CYTH1, ANAPC11, OSBPL6, MIDEAS, DIS3, ADO, AP2S1, SMOC2, ELOA, DNAJC11, WDR36, MICU2, ZNHIT6, TSLIG1, PSMA6, MRPS23, INTS15, ZNF235, WDR70, GPN2, SMU1, TBC1D9B, TOMM70, GP6, TRIM43, POLRMT, TOE1, DNAJC8, ISCU, ZBTB9, GPR158, METAP1, NSRP1, MRPL13, OCRL, SRP54, VARS2, CCNA2, RAVER1, PHF8, RBM22, CARS2, LARS2, TMT1A, LTK, FOXD4L4, PRPF18, GPN3, OR5M1, PRKAR1A, DUSP14, HERC2, MRPL30, TOP2A, CSNK2B, RIPK2, PSMC3, SERPINB7, ACOT2, RPL6, DHX8, RPS24, TDRKH, DEFB134, USP17L10, RPL4, RPL8, TGFA, RPL18A, MRPL27, RSPO4, MRPL34, REPIN1, ZSWIM4, CYLD, H3C13, ISCA2, CCDC73, HAUS1, DOHH, MCRS1, EXOSC8, VGF, NAA50, MRPS34, STN1, TXLNB, ZNF132, RORB, SAP18, BEST4, RPL7, GFER, ALDH6A1, CD320, MYPN, SZRD1, MZT1, DICER1, AARS2, SYP, AGAP6, OR9A4, SEPHS2, COQ4, ZNF479, HSP90B1, DUT, EIF6, ZNF426, TFAM, MSTO1, SCO1, RAB19, SIKE1, ATP9B, IARS1, GABPB1, IL4, NPAP1, ARID5B, PAG1, ISG20L2, APLNR, MED14, SOD1, MTCL2, RPL13, KRTAP9-9, NDUFAF7, ZNHIT1, RPL3, GSDMC, DHX15, SRGAP3, MAD2L1, PSMG3, BAG1, NAE1, PSMG1, SON, HSPA5, ZFP42, PSMG4, ENPP1, OR6N2, ZNF492, MT3, SMC3, RPA3, PRAMEF6, PPP1R11, MRPS6, MMS22L, TMEM179B, NDUFC2, AFG2B, SNAPC2, CNPY4, CASQ1, NLRC5, RFPL2, CKAP2L, PAX8, OSGEP, RPL7L1, RPL38, RARS2, CRKL, VOPP1, UBE2H, EIF2S2, LCE2D, MBIP, MYO10, NCOR1, CYCS, AGAP9, BRCA1, TIMM29, UTP18, IDI1, UBA52, BORA, DDX56, NUTF2, TMED10, OGDH, PRPF38B, ARHGEF10, CLK2, EIF1, EIF2B2, PMF1, SLC9C2, PSMA7, CWC25, NDUFAF4, PPP2R1A, PTPMT1, POLA1, SRP19, ELP2, MRPL40, TRAPPC11, HEATR6, GTF3C1, ALDOA, FMNL3, ADORA1, PSMB4, VASP, POLR3K, CTDP1, OR2A42, MED8, SLC71A1, PSTK, KDM5B, DDX47, TMEM54, TMEM187, TNFSF9, GTF2B, CTAGE9, SLC39A2, PARG, PIP4K2C, KRTAP5-1, ZNF595, PUF60, KLHL8, IMMP1L, ZNF436, CDH4, HSCB, SMC5, ICAM4, RPS7, MYCBP, GMNN, ZNF74, LARP1, MRPS10, DLL3, RMND5A, EQTN, ZNF398, CLDN25, DLEC1, DSG3, RADIL, NDUFB10, ABHD17A, LSM6, IARS2, CPA4, CABIN1, IFTAP, POLR3H, JPT1, BRAT1, MEF2D, TMBIM4, ZNG1F, USF2, DDX1, NAPA, API5, F2RL1, TSR2, CCZ1, MCMBP, CXADR, EIF1AX, IKBKE, COX5A, HIP1R, ZNF417, MERTK, LETM1, FARSB, PPP1R8, BRCA2, ATP6V1C1, COL11A1, KRT18, RFC1, SYT14, EXOSC1, CEP192, POLD3, KCNMA1, TRPV6, GINS2, TAF1B, HJURP, OR6S1, ZNF287, DYNLRB1, RPLP1, HUWE1, RACK1, ATG101, PTTG1, SLC25A38, ANAPC5, SNU13, EXOSC6, NELFA, SRRT, SNX1, CACTIN, TTC8, SPDYE3, PSMA5, RAB11A, TIMM10, POU5F1, TRAPPC4, MYBPC2, RABL2B, PGS1, CXCR1, TAF2, LRRC37A3, NRF1, OSBPL8, PGD, NFYC, WDR25, PPIAL4F, WEE1, RMDN3, SNIP1, NDUFAF8, NDUFV2, MRPL20, SPATA32, RPL21, VEZT, ZNF324, CDK11B, HYOU1, RPL11, RHEBL1, RFT1, IPO7, IQCF1, NDUFB9, SART3, AGAP5, ASH2L, SPSB2, IREB2, NSL1, NDUFA11, PRKAR1B, MBD3L2, ZC3H3, CSTF3, ADNP2, ARGFX, PSMB7, PPIAL4E, FAM222B, GPR141, SEMA6B, NETO2, GOLGA8B, POLR2I, RPS27, ATAD2, RAN, CNR2, ALG11, LBR, NPIPB3, APBB3, TSC22D1, DMRT2, TRAPPC13, PRELID3B, GNPNAT1, PRMT5, S100B, TCEANC, ERI2, AARS1, DYNC1I2, DIPK1C, LLPH, NDUFB4, PCSK2, XRCC6, ANAPC4, PCDHGA1, EMID1, CCDC184, TNIP3, MTMR1, HCCS, COG8, PGR, RBM17, CPED1, MFAP2, NUP214, MED21, HNRNPU, HECTD1, RPL36, METTL5, SDAD1, PRPF19, LAS1L, TPI1, MOCS3, SLC15A2, ERICH3, NIP7, PSMB1, CDK4, TBP, SNRPD3, KPNB1, PSMD6, PTPN23, HEATR1, HSD11B2, RCN2, ZNG1B, CD5L, GLE1, ZNF575, BRWD1, COA5, GTF3C4, H3-3A, UBE2M, PRSS57, ARIH1, RBBP5, ZNF721, MRPS21, SPATA31A6, IFI44, INCENP, BRF1, DDX39B, APC, DHX9, COASY, HRH3, BIRC2, SNRNP200, CDK11A, SFPQ, SPINT4, CARMIL2, ZFAND4, CHEK1, NPM1, CCDC74A, RBM42, DRAP1, OR4C45, SLITRK2, GADD45GIP1, MRPL41, PHOX2B, EXOC7, C12orf71, MAK16, COPS7B, TOP3A, LMAN1L, B4GALNT1, KCNH2, SPDL1, OSGIN1, ADGRG1, ATP5ME, ZNF214, TUBGCP4, MAD2L2, TAF12, ZNF676, NFIA, C12orf76, ADTRP, MRPL4, PDCD11, PPP1R10, CHORDC1, STAM2, POLE2, SSB, KLHL29, MRPL23, CRACR2A, DRC10, MRPL33, TRAPPC2, OR2A1, DNAAF11, HNRNPC, PPIAL4G, SART1, DYNLL1, WBP11, METTL2B, ENPP7, ABCD3, NECAB2, MRPL38, SNRPF, COPG1, MRPL53, SYT11, PHF5A, PRPF38A, EIF3J, RPL23, NCDN, RPAIN, PPIE, RPL10, SLC39A10, ELP1, HOXA1, SBK3, SPIRE1, HOXB5, RNMT, RPL30, MTBP, TIPRL, LARS1, EIF3I, TMEM161A, VARS1, CELF1, NOP14, RFC3, DYRK2, COQ2, EFCAB7, POLR1F, UBIAD1, NBPF9, CENPN, GLI1, SPOUT1, DDX23, TCP1, ESR1, MCM5, ELAC2, RARG, PMPCB, WDR43, PLCH2, ELP5, MAGEA10, NKAIN1, C18orf21, ADAMTS7, EIF3D, CBR3, UQCRB, POLR3A, PGGT1B, NFYB, SNRPA, RBBP4, MFN2, RPL9, PDPK1, PTGER3, AFG2A, KRT13, ZFYVE26, F8A1, H4C8, CAB39, CCT4, NDUFAF3, CADM2, ASB4, IST1, NPIPB5, AGAP4, GTF2E2, OR4S1, UBE2L3, ATXN7L3B, CNNM2, MARS2, PCYT1A, ERCC3, SNRPD2, OS9, KIAA1191, ZNF335, DTX3, PARVA, AIFM1, EIF2B1, NIFK, RPS9, ATP5MF, WASHC1, FOXD4L6, SEH1L

Column: 12864_2016_Article_3042.nxml--Day_14
Caption: on kinases, depicting the fold changes of sgRNAs targeting kinases on days 14 and **2**  List of top 20 sgRNAs targeting kinases for CHP-212 cellsKinaseCLK2CHEK1RIOK2MAP2K1GAKAATKACTR2TP53RKBRD2PDK1TRIB2YES1CDC7VRK1STK38LSBK2PKMYT1NEK1CDK11A
Genes (20): PDK1, RPS6KB1, TEX14, RAF1, BRD2, RIOK1, TRIB2, PTK6, CDC7, RIOK2, ZAP70, GAK, VRK1, MAP2K1, SYK, KIT, IGF1R, SBK2, STRADA, MAP2K6

Column: 12864_2016_Article_3042.nxml--Unnamed_3
Genes (19): BRD2, PTK2, VRK1, ZAP70, CHEK1, GAK, RPS6KA4, KIT, RPS6KB1, RIOK2, RIPK1, PDK1, TRIB2, STRADA, CDC7, YES1, MAP2K6, MAP2K1, TEX14

Column: 12864_2016_Article_3042.nxml--Unnamed_6
Genes (19): MAP2K1, SBK2, NEK1, CLK2, RIOK2, ACTR2, BRD2, GAK, PKMYT1, LMTK1, CDK11A, PDK1, YES1, STK38L, CHEK1, TP53RK, CDC7, VRK1, TRIB2

Column: 12864_2016_3042_MOESM5_ESM.xlsx-KiesslingMK_Additional_File5_Ta-Additional_file_Table_S4_-_First_1000_most_depleted_genes_for_CHP-212_cell_lines
Genes (914): PYCR1, TAC4, PLPBP, VDR, PRAMEF4, NACA2, RPP14, HEMK2, RMP64, RAB17, CXCR2, MRPL12, AP3S1, EIF2B5, ZC3H3, CRNKL1, ACAP2, KDM2A, USP7, ZNHIT6, RAMP1, SUMF1, ORC2, NVL, GTF2E2, PPP1R10, DHX8, WAC, CDC42, MIEF1, MRPL37, MRPS2, NEXN, TRIB2, RPF1, AKAP1, RPL12, ATL2, RPL23, EIF2B2, PHGDH, SRP72, SLC71A1, PFDN2, NHP2, ATP6V1C1, CEMIP, TUBGCP6, MRPS14, BIRC5, UBE2I, ANGPT2, THAP1, MDP1, MED21, SON, SS18L2, BTF3, PREX1, RPS18, DDI1, KIT, ORC1, PRTG, POLR2F, DENND1B, NUTM2A, PRAMEF6, POLR3H, TRIM59, ISCA2, OR1S2, CNTNAP3B, CCT2, ZNF35, LHX1, RORB, KCNAB1, HNRNPU, SFTA2, DLL4, PSMC3IP, ZCRB1, PPP4C, FOXD4L6, SGTA, LINGO4, RPS20, MRGBP, RFC3, SNRNP35, PSMA6, ARPC2, SPOCK2, ATP2A2, PTPN12, TRMT6, CIBAR1, CASP8, MAP2, GINS2, RBM14, DNAJC7, PLXNA2, PPP2R2A, PHF2, FXN, SNRPD1, PRPF38B, HSPA9, OSGEP, CFAP144, FAM120C, RPS14, PTTG1, MNAT1, C4BPA, HELZ, IARS1, DDX27, EPOP, MCM5, KIF23, UXT, GUK1, DAXX, ZNF773, TUBE1, SF1, PSMG4, CEACAM16, OR4F21, ERCC3, CFAP97D1, WDR43, RFC4, LCE1A, POTEE, ARL17A, NCR2, KIF1A, APCS, ORC3, RPL3, SYMPK, HTN1, ALDOA, UQCRC1, UBA52, MPP7, LRRC71, GINS4, AIFM1, CHORDC1, CCDC174, FSAF1, TRIP13, GNB1L, IPO9, XYLT2, PPRC1, ZP4, ABCE1, MED13L, NPB, IGF1R, ZNF681, RGPD3, GNL3, ZNG1F, RPL14, EBNA1BP2, PARP2, EXOSC6, ANAPC4, SPCS1, SPAG6, PET100, MEF2A, SAP130, GSR, SMARCD2, PPP1R35, TMEM138, CPSF4, IGSF8, TMEM114, CRYBB3, PSME3IP1, POM121C, ZAP70, SEC23IP, SMC6, MAP2K6, SMARCA5, HEATR6, MYBL2, KPNB1, ATP5PD, ENKD1, KCNJ16, PNPT1, NEURL2, MTIF2, PDK1, TUBA1B, TMSB10, TRIM40, LSM11, SEC13, AHCTF1, RPL7, EEF1B2, SYK, POLR3A, OR7D4, SMU1, PFN2, SLC6A20, NSMCE1, SDHB, SNUPN, TCF24, SLC3A1, PUM2, GTF2H2C_2, RIOK2, NUP62, FRY, SYNCRIP, FAM234A, G6PC1, CTR9, ARL4A, FBL, CLEC3B, WAPL, CYP3A5, SF3A3, DUSP19, SGO1, PRELID1, FAM117A, URB2, FHL1, ATP6V1H, KAT5, POP7, PRPF40A, FARSB, CRYZL1, UBE2C, KMT5A, TRAPPC12, UGT2B10, LAP3, OR4C46, ATP6V1E1, TBC1D16, RPAP2, IFITM3, ANGPT4, RIOK1, CWC15, PSMG3, CSRNP3, NELFB, FOXD4L4, ZBTB12, NIBAN3, CRYGN, EIF2S3, USP33, PPP1CB, FDXR, RASD2, DHX15, H2BC21, DYNC1LI2, NME8, MTX3, TCEANC, RPF2, BRD2, EVPL, CDC20, NUDT17, RALGAPA2, VRK1, METTL5, FEM1B, MEPCE, ARSJ, MED1, SETD1A, MAP4, PARG, CCDC112, RBM8A, TXN, CPSF4L, IMP4, PIF1, PSMB7, PPP1R2, EML4, GUCA1C, PPP4R1, SLC12A4, TAF1A, POTEM, SRP54, FADS6, LTO1, POP5, ZNG1A, RETREG3, PARP3, EXOSC10, ATP1B3, PARP11, KCNRG, BMS1, GBA1, RAD9B, TICRR, TYW1, POLR3K, LRR1, CFAP92, ZNG1B, NAA30, PRPF19, SRBD1, DGCR6L, WDR1, HEXIM1, RFT1, C8orf48, LRRC46, C19orf25, VIRMA, CBLN1, RBM19, PDZK1, RPL30, MRPL10, RMDN1, NIFK, SF3B4, ARL14EP, NDUFAB1, ARL5C, NIT2, COX15, NDUFS1, KIF3A, RPS9, NUBP2, CDC45, CATSPERG, VEZT, TCP1, MRPS23, TRAPPC11, ANAPC10, AMFR, DNASE2B, DMRTB1, OR8B2, P3H1, TRAM1L1, EIF3L, APBB1, TBP, SARNP, WDR70, LRRC45, CENPN, QTMAN, PDE4A, FOXRED1, ASXL1, UCP3, EIF4A3, CEP350, MZB1, RNF103-CHMP3, SHBG, MMP10, ARHGEF3, DOCK2, TBC1D15, POLR1C, NUP58, NDUFAF7, ANAPC5, PLB1, SLC24A3, NKAPD1, TONSL, PYURF, NFYC, DYNLRB1, TEX55, NOL8, ST13, SPATC1L, CLASP1, BBS9, TIMP4, TRIM52, CHAT, ABT1, DAZL, FAM50A, KIR2DL3, PSMD13, TMPRSS11D, WDR18, TNFRSF10B, FARSA, EIF2S1, CABIN1, CLEC10A, CHN1, ANXA8L1, DRD2, DR1, ARRDC1, ATXN2, EIF2B3, YY1, MTMR14, TRNT1, OGFOD2, ITGA2B, ELP2, GPR6, RECQL5, HAP1, MTBP, POLR2C, ING1, HSP90B1, GOLGA8O, TOP2A, BNIP3L, ARMC7, SMC2, MORC3, FERMT2, THOC7, ISG20L2, PKD2, SOAT1, MAN1B1, RBM48, DNTTIP2, HIGD1B, HAND2, LGALS16, BAIAP2, GRB7, TSC22D1, MTREX, SLC39A7, AEBP1, MRPL4, GCM1, PRMT5, GNGT2, TRAF3IP2, RAD51D, CSTF1, AIRIM, FNBP4, MIS18A, MYBPH, COX6C, NRAS, CNTD1, ELOB, NUDC, GSDMB, TBCD, KRTAP4-11, SEPSECS, DNAJB4, RPS19, LAS1L, EIF5A2, PPIL4, CNIH1, ZNF26, DCAF1, HDAC5, FIP1L1, OSBPL6, HSD17B6, PPM1G, RBP4, RPL18A, PSMD10, KRT1, RAB6C, OTUD5, NMNAT1, PYROXD1, TACC1, PHRF1, TAF10, RARA, HMGXB3, NDUFC2-KCTD14, SLC26A9, UNG, CSTF3, BARD1, LSAMP, DBR1, CAPN2, KTI12, ACBD6, TPT1, ZNF233, GFER, ATP6V0C, RPP21, FDX1, IPO7, NAF1, RNPEP, THOC3, NPPA, ASIP, ZNF429, YTHDF2, PSMD2, GTF3C1, NKD1, COX5A, RSL1D1, PRPF8, ANKRD18A, ITGAL, SPG11, CSPP1, NUTM1, CALHM5, FBRSL1, GALR2, IFITM10, SRSF1, BNIP3, GALNT5, ITFG1, ASXL3, AGAP6, NASP, AKAP9, CXADR, RPL5, TMX2, TDP2, SBDS, SRSF7, ATP5F1A, WIPF2, MNS1, NHLRC2, PTCD2, MRPL45, RBBP4, ATP5ME, TPX2, LPA, RAB6A, GOLM2, NKX2-8, SLC25A19, RAD17, YEATS2, OR2A7, UBL5, RAD18, CLPX, SH3RF2, CKMT1A, CFAP263, NELFA, RBX1, HIP1R, SFSWAP, GOSR2, ASTN1, NCAPG, SMPD2, CDIPT, RPL36, DCUN1D1, GALNT2, PDS5B, INPP4B, SNRPF, CIAO2B, INTS8, GLIS2, PTCD3, STRADA, ENTPD3, PBRM1, EFHB, DUT, MRPS35, MYCN, RPL11, CA5A, PAICS, SNRPG, PHF3, VPS13B, FCF1, PABPC4, MED17, SLC25A26, ORC6, BHLHA15, RAN, RPL7A, MTFR1L, UBE2J2, TCOF1, DPM2, ARHGAP12, PRNP, PRPF4, SEC22C, CENPQ, SBF1, CEP97, NFS1, SREK1, NLE1, AARS1, UNC45A, SPATA31A7, RPL8, MAFG, UQCR10, TOR1AIP2, FAM135B, NSL1, NAP1L1, OR5H1, ATP9B, HSPA5, RBM43, POLR1E, RPL13, ABCC9, HBG1, DSN1, CCT4, ALG14, NDUFB10, HDDC2, ENPP4, TAF1C, SAP18, SMIM14, CRHBP, PHOX2B, KRTAP4-4, CDS2, PTK6, NRDE2, TTC27, ZNF134, MCRIP1, AFG3L2, TRIM54, SBNO1, TCHHL1, PRXL2B, DIS3, AMZ2, HSD17B4, TARS1, CAB39L, KIN, ILF2, SLC39A11, EIF1, EDDM3B, NMD3, EIF3I, PCYOX1, FSBP, NBPF15, MAP2K1, SMC3, GGPS1, NUDT4, SARS2, ACTG1, VMP1, HECTD1, DICER1, OR10V1, KLK5, MSTO1, DROSHA, SMC5, POLR2I, CHERP, RAF1, RPTOR, MYOT, RNF113A, SEMA3A, RPL13A, HARS1, LPIN1, MED8, ZNF280C, SPDYA, PGM3, RNF182, NSA2, ZNF280A, SUPT4H1, CDC7, RPS24, GABRA2, ZNF721, GTF3C4, NPM1, CSE1L, DDX55, PDHA2, DGKK, LONP1, CDC23, UQCRB, ALG11, PSMA3, METAP1, RNPS1, MDN1, BCLAF1, SNRPD3, SMN1, CYCS, NIP7, PDZK1IP1, CDAN1, RPL7L1, NUP155, ATXN1L, DDX39B, WDR75, ZNF780B, RPS26, SIKE1, MTFMT, MLX, NDUFA6, WDR26, FASTKD2, EXOSC2, ARFIP2, DSTN, RPE, ELP6, UTP6, LUC7L3, TOR2A, POLR2D, TSFM, MCOLN3, DDB1, NPAT, RPL24, EXOC7, EIPR1, SDAD1, BRF1, TPM2, NOC3L, BRPF1, PXT1, KNL1, CBX4, RANBP10, STIL, TSLIG3A, TANGO2, XPO1, ZFAND4, PTGES3L, ARHGAP23, HERPUD1, GFM1, SUMO1, HNF4G, ADO, SLC4A4, TSPAN16, NELFCD, MT4, ACTN4, RBM42, TBC1D3F, PSMD4, LSM2, PSMC5, VIT, KISS1, MOCS3, PTRH2, WASHC1, SRSF2, TEX14, HUWE1, METTL4, PHAX, POLR2K, APOLD1, TOMM22, CUL9, EEF1E1, COX8C, KRTAP10-10, CES1, ANKRD12, ARPC1B, GNA14, CHMP3, GAK, MAX, CPSF3, OR4F29, CUL3, SKP1, IK, CD82, KAT7, CACTIN, NDC80, UBE2O, PPM1D, DDX1, CSNK2B, RNF19B, ACSL5, SBK2, NAA20, IFNGR2, CAPZB, TAGLN2, NUDT5, SRA1, ODAPH, NAE1, RPL34, PDSS1, CNPY2, RPS6KB1, GEMIN5, ANAPC1, SLC25A25, EIF6, U2SURP, ZNF562, BTBD7, ZSCAN4, XAB2, OR11A1, GOLGA6L4, NDUFS8, MRPL23, SF3B5, MED6, UTP20, ATP6AP1, IL10, MRPL38, CENPC, NEDD8, PMM2, ATG13, NBPF11, DDX59, TRAPPC4, TSEN54, SASH1, ZNF879, NAA50, INCENP, SAMM50, PRXL2C, SNU13, TNRC6C, LSM4, PSMB3, GPN3, RDH14, TSPAN5, DNAJC8, RPA3, SFPQ, HDHD3, RPS11

Column: 12864_2016_3042_MOESM7_ESM.xlsx-KiesslingMK_Additional_File7_Ta-Additional_file_Table_S6_-_mRNA_expression_levels_for_kinases_of_the_top_20_list_for_CHP-212_cells
Genes (33): RIPK1, CLK2, STRADA, PDK1, GAK, MAP2K1, CDK11A, NEK1, ACTR2, TP53RK, ZAP70, KIT, SYK, LMTK1, SBK2, MAP2K6, RAF1, YES1, IGF1R, RIOK2, BRD2, RPS6KB1, CDC7, CHEK1, PTK6, TEX14, PKMYT1, RPS6KA4, VRK1, STK38L, PTK2, TRIB2, RIOK1
